Gene lists read by software from the paper's tables and supplementary files (Rummagene). Names were converted to human gene symbols, whatever the organism studied; row order is not kept.

Genes (29): ACSL3, DNAJC28, SEMA4A, LRRC17, SYTL2, NF2, CTRB2, ZNF526, GCHFR, GTF2A1, TCF12, INTS10, PTPN11, IL17RC, PSG2, FBXL13, IFRD1, ZNF227, GART, NRP1, ADRA1A, SLIT1, CLDN23, SULT2B1, CCNA1, CRTC2, LSM10, SART3, SELPLG
Column: supplementary_file_2-table_bbaf090.xlsx-Table_S6-Table_S6_Genes_identified_using_different_types_of_traits_in_RVAS

Paper: PMC11891655
